Paper: PMC5549259
Gene lists read by software from the paper's tables and supplementary files (Rummagene). Names were converted to human gene symbols, whatever the organism studied; row order is not kept.

Column: bcj201767x1.docx-1-Antigens
Caption: Click here for additional data file
Genes (10): CD7 CD33 CD2 NCAM1 CD14 MME CD34 CD19 FUT4 ANPEP

Column: bcj201767a.nxml--Variables
Caption: association of SOCS1 expression with any other chromosome change. Regarding the molecular gene mutations (**Table 1**)  Association of BM SOCS1 expression level with other genetic alterationsFLT3/ITDFLT3/TKDNRASKRASPTPN11KITJAK2WTINPM1CEBPAdouble mutationRUNX1MLL/PTDASXL1IDH1IDH2TET2DNMT3ATP53SF3B1U2AF1SRSF2
Genes (16): SF3B1 ASXL1 KRAS U2AF1 TP53 RUNX1 KIT SRSF2 NPM1 IDH2 DNMT3A TET2 NRAS PTPN11 JAK2 IDH1
